Source: Rummagene, which extracts columns of genes from supplementary tables. Genes are given as human symbols even where the study used another organism, and not in the table's order.

Genes (7): CCR5 CYBB FOXP3 HBB IL2RG PKLR WAS
Column: 13287_2021_Article_2565.nxml--Target_locus
Caption: correction of mutation using HDR-based gene editing in HSPCs for gene therapy application (Table **2**)  Therapeutic HDR gene-editing strategy for genetic disorders using ZFNs, TALENs and Cas9HBBCas9 RNP and plasmid donorHSPCs from healthy donorHSPCs from SCD patientIL2RGElectroporation (Lonza nucleofector 4D)CYBBWASCCR5PKLRFOXP3

Paper: PMC8428126
